Paper: PMC5350113
Source: Rummagene, which extracts columns of genes from supplementary tables. Genes are given as human symbols even where the study used another organism, and not in the table's order.

Column: boneres201657.nxml--Gene_symbol
Caption: control serum. The genes showing the most significant upregulation and downregulation are shown in **Table 3**  The fold change in gene expressionAQP1CILPCASQ2RBP1NPNTMYL 1SOX 11TNNC2BCAS1HSPB3MT1GOMGSERPIN A1MMP3PTGFRFOSRSPO3AQP9PRG4SBSNSFRP4BMP2
Genes (19): AQP1 AQP9 BCAS1 BMP2 CASQ2 CILP FOS HSPB3 MMP3 MT1G NPNT OMG PRG4 PTGFR RBP1 RSPO3 SBSN SFRP4 TNNC2
